Paper: PMC12351399
Gene lists read by software from the paper's tables and supplementary files (Rummagene). Names were converted to human gene symbols, whatever the organism studied; row order is not kept.

Column: fragi-06-1549848.nxml-TABLE_1-Gene
Genes (8): CD36, CD68, CX3CL1, CX3CR1, DLG4, MARCO, SCARB1, SYP
